Paper: PMC9988909
Gene lists read by software from the paper's tables and supplementary files (Rummagene). Names were converted to human gene symbols, whatever the organism studied; row order is not kept.

Column: Table_1.DOCX-3-
Caption: operators. The exact line-by-line search strategies for all database searches have been included in **Supplementary Tables S3–S6**  Click here for additional data file
Genes (13): PSMD1, RPS13, RPS15, RPS16, RPS17, RPS18, RPS19, RPS20, RPS21, RPS23, RPS24, RPS25, RPS5
